Paper: PMC9925845
Source: Rummagene, which extracts columns of genes from supplementary tables. Genes are given as human symbols even where the study used another organism, and not in the table's order.

Column: v1.xml-Table_1-Unnamed_1
Genes (6): TNF, CXCL11, CXCL10, PTGS2, TSC22D3, CCN2

Column: v1.xml-Table_2-Unnamed_1
Genes (9): CXCL10, TNF, CXCL11, TSC22D3, LOX, CCN2, CCL17, TGM2, IL1B
